Gene lists read by software from the paper's tables and supplementary files (Rummagene). Names were converted to human gene symbols, whatever the organism studied; row order is not kept.

Genes (19): CEBPB CTCF ELF1 EP300 ERG ETS1 ETV1 FLI1 FOS FOXA1 GABPA GATA6 HOXB13 MAX MYC NANOG RAD21 SMC3 STAG1
Column: 41598_2025_Article_8558.nxml-Table_4-TF

Genes (20): AR ATF2 BRD3 CEBPA CEBPB CTCF ELF1 ESRRA FOXA1 NRF1 POLR2A RAD21 RELA REST RUNX1 SP1 SPI1 TBP TEAD4 YY1
Column: 41598_2025_Article_8558.nxml-Table_4-TF_1

Genes (7): FOXA2 HNF4A MAFK NANOG RUNX1 SPI1 TCF7L2
Column: 41598_2025_Article_8558.nxml-Table_4-TF_2

Genes (5): CRISPLD2 CXCL12 IL6 MFAP4 SFRP4
Column: 41598_2025_Article_8558.nxml-Table_5-mRNA

Genes (17): DDX54 EIF4A3 ELAVL1 FUS HNRNPA2B1 IGF2BP2 IGF2BP3 MSI1 MTDH RBMX RC3H1 RNPS1 SOX2 SRSF3 SRSF7 U2AF2 UPF1
Column: 41598_2025_Article_8558.nxml-Table_5-RBP

Genes (15): BCL11B DDX6 ELAVL1 ELAVL3 FAM120A IGF2BP2 IGF2BP3 MBNL2 NOVA1 QKI RBFOX1 RBM47 RC3H1 SRSF7 TARDBP
Column: 41598_2025_Article_8558.nxml-Table_5-RBP_1

Paper: PMC12246180
